Source: Rummagene, which extracts columns of genes from supplementary tables. Genes are given as human symbols even where the study used another organism, and not in the table's order.

Genes (21): ABCC8 UNC13D FAH OCA2 PKD1 SLC37A4 HBB TYK2 OSGEP SCN1A NUP107 FLT4 CHRNB1 HLCS WAS TANGO2 IGHMBP2 HNF4A SLC25A20 IFT140 KMT2D
Column: fgene-16-1526077.nxml-TABLE_1-Genes

Genes (21): HBB OSGEP SCN1A IFT140 WAS HNF4A HLCS FLT4 RYR1 TANGO2 FAH SLC25A20 CHRNB1 TYK2 PKD1 KMT2D IGHMBP2 ABCC8 NUP107 SLC37A4 UNC13D
Column: DataSheet1.xlsx-Sheet1-genes

Paper: PMC11931113
